Paper: PMC9148212
Source: Rummagene, which extracts columns of genes from supplementary tables. Genes are given as human symbols even where the study used another organism, and not in the table's order.

Column: ijgm-15-5181.nxml--Immune_Cell
Caption: accepted as symbols of immunocytes to intensely understand the function of SNTG2 in LUAD (**Table 3**)  Correlations Between SNTG2 and Biomakers of Immune CellsB CELLCD79ACD8+ T CELLCD8BCD4+ T CELLM1 MACROPHAGEIRF5PTGS2M2 MACROPHAGEVSIG4MS4A4ANEUTROPHILITGAMCCR7DENDRITIC CELLHLA-DQB1HLA-DRAHLA-DPA1CD1CNRP1ITGAX
Genes (16): CCR7 CD1C CD4 CD79A CD8A CD8B HLA-DPA1 HLA-DQB1 HLA-DRA IRF5 ITGAM ITGAX MS4A4A NRP1 PTGS2 VSIG4
